Gene lists read by software from the paper's tables and supplementary files (Rummagene). Names were converted to human gene symbols, whatever the organism studied; row order is not kept.

Genes (785): A2M, ABCB1, ABCF1, ABL1, ADA, ADORA2A, AGK, AICDA, AIRE, AKT3, ALAS1, ALCAM, AMBP, AMMECR1L, ANP32B, ANXA1, APOBEC3B, APOBEC3C, APOE, APP, ARG1, ARG2, ATF1, ATF2, ATG10, ATG12, ATG16L1, ATG5, ATG7, ATM, AXL, BATF, BAX, BCL10, BCL2, BCL2L1, BCL6, BID, BIRC5, BLK, BLNK, BMI1, BST1, BST2, BTK, BTLA, C1QA, C1QB, C1QBP, C1R, C1S, C2, C3, C3AR1, C4B, C4BPA, C5, C6, C7, C8A, C8B, C8G, C9, CAMP, CARD11, CARD9, CASP1, CASP10, CASP3, CASP8, CC2D1B, CCL1, CCL11, CCL13, CCL14, CCL15, CCL16, CCL17, CCL18, CCL19, CCL2, CCL20, CCL21, CCL22, CCL23, CCL24, CCL25, CCL26, CCL27, CCL28, CCL3, CCL3L1, CCL4, CCL5, CCL7, CCL8, CCND3, CCR1, CCR2, CCR3, CCR4, CCR5, CCR6, CCR7, CCR9, CCRL2, CD14, CD160, CD163, CD164, CD180, CD19, CD1A, CD1B, CD1C, CD1D, CD1E, CD2, CD200, CD207, CD209, CD22, CD244, CD247, CD27, CD274, CD276, CD28, CD33, CD34, CD36, CD37, CD38, CD3D, CD3E, CD3G, CD4, CD40, CD40LG, CD44, CD46, CD47, CD48, CD5, CD53, CD55, CD58, CD59, CD6, CD63, CD68, CD7, CD70, CD74, CD79A, CD79B, CD80, CD81, CD83, CD84, CD86, CD8A, CD8B, CD9, CD96, CD99, CDH1, CDH5, CDK1, CDKN1A, CEACAM1, CEACAM6, CEACAM8, CEBPB, CFB, CFD, CFI, CFP, CHIT1, CHUK, CKLF, CLEC4A, CLEC4C, CLEC5A, CLEC6A, CLEC7A, CLU, CMA1, CMKLR1, CNOT10, CNOT4, COG7, COL3A1, COLEC12, CR1, CR2, CREB1, CREB5, CREBBP, CRP, CSF1, CSF1R, CSF2, CSF2RB, CSF3, CSF3R, CT45A1, CTAG1B, CTAGE1, CTCFL, CTLA4, CTSG, CTSH, CTSL, CTSS, CTSW, CX3CL1, CX3CR1, CXCL1, CXCL10, CXCL11, CXCL12, CXCL13, CXCL14, CXCL16, CXCL2, CXCL3, CXCL5, CXCL6, CXCL8, CXCL9, CXCR1, CXCR2, CXCR3, CXCR4, CXCR5, CXCR6, CYBB, CYFIP2, CYLD, DDX43, DDX50, DEFB1, DHX16, DHX58, DMBT1, DNAJC14, DOCK9, DPP4, DUSP4, DUSP6, EBI3, ECSIT, EDC3, EGR1, EGR2, EIF2AK2, EIF2B4, ELANE, ELK1, ENG, ENTPD1, EOMES, EP300, EPCAM, ERCC3, ETS1, EWSR1, F12, F13A1, F2RL1, FADD, FAS, FCER1A, FCER1G, FCER2, FCF1, FCGR1A, FCGR2A, FCGR2B, FCGR3A, FEZ1, FLT3, FLT3LG, FN1, FOS, FOXJ1, FOXP3, FPR2, FUT5, FUT7, FYN, G6PD, GAGE1, GATA3, GBP1, GBP3, GBP4, GNLY, GPATCH3, GPI, GTF3C1, GUSB, GZMA, GZMB, GZMH, GZMK, GZMM, HAMP, HAVCR2, HCK, HDAC3, HERC5, HERC6, HLA-A, HLA-B, HLA-C, HLA-DMA, HLA-DMB, HLA-DOB, HLA-DPA1, HLA-DPB1, HLA-DQA1, HLA-DQB1, HLA-DRA, HLA-E, HLA-G, HMGB1, HPRT1, HRAS, HSD11B1, ICAM1, ICAM2, ICAM3, ICAM4, ICOS, ICOSLG, IDO1, IFI16, IFI27, IFI35, IFI44, IFI44L, IFI6, IFIH1, IFIT1, IFIT2, IFIT3, IFIT5, IFITM1, IFITM2, IFITM3, IFNA1, IFNA17, IFNA2, IFNA7, IFNA8, IFNAR1, IFNAR2, IFNB1, IFNG, IFNGR1, IFNL1, IFNL2, IGF1R, IGF2R, IGLL1, IKBKB, IKBKE, IKBKG, IL10, IL10RA, IL11, IL11RA, IL12A, IL12B, IL12RB1, IL12RB2, IL13, IL13RA1, IL13RA2, IL15, IL15RA, IL16, IL17A, IL17B, IL17F, IL17RA, IL17RB, IL18, IL18R1, IL18RAP, IL19, IL1A, IL1B, IL1R1, IL1R2, IL1RAP, IL1RAPL2, IL1RN, IL2, IL21, IL21R, IL22, IL22RA1, IL22RA2, IL23A, IL23R, IL24, IL25, IL26, IL27, IL2RA, IL2RB, IL2RG, IL3, IL32, IL33R, IL34, IL36R, IL3RA, IL4, IL4R, IL5, IL5RA, IL6, IL6R, IL6ST, IL7, IL7R, IL9, ILF3, INPP5D, IRAK1, IRAK2, IRAK4, IRF1, IRF2, IRF3, IRF4, IRF5, IRF7, IRF8, IRF9, IRGM, ISG15, ISG20, ITCH, ITGA1, ITGA2, ITGA2B, ITGA4, ITGA5, ITGA6, ITGAE, ITGAL, ITGAM, ITGAX, ITGB1, ITGB2, ITGB3, ITGB4, ITK, JAK1, JAK2, JAK3, JAM3, JAML, KIR3DL1, KIR3DL2, KIR3DL3, KIT, KLRB1, KLRC1, KLRC2, KLRD1, KLRF1, KLRG1, KLRK1, LAG3, LAIR2, LAMP1, LAMP2, LAMP3, LBP, LCK, LCN2, LCP1, LGALS3, LIF, LILRA1, LILRA4, LILRA5, LILRB1, LILRB2, LILRB3, LRP1, LRRN3, LTA, LTB, LTBR, LTF, LTK, LY86, LY9, LY96, LYN, MAF, MAGEA1, MAGEA12, MAGEA3, MAGEA4, MAGEB2, MAGEC1, MAGEC2, MAP2K1, MAP2K2, MAP2K4, MAP3K1, MAP3K5, MAP3K7, MAP4K2, MAPK1, MAPK11, MAPK14, MAPK3, MAPK8, MAPKAPK2, MARCO, MASP1, MASP2, MAVS, MBL2, MCAM, MEF2C, MEFV, MERTK, MFGE8, MICA, MICB, MIF, MME, MNX1, MPPED1, MR1, MRC1, MRPS5, MS4A1, MS4A2, MSR1, MST1R, MTMR14, MUC1, MX1, MX2, MYD88, NCAM1, NCF4, NCR1, NECTIN4, NEFL, NFATC1, NFATC2, NFATC3, NFATC4, NFKB1, NFKB2, NFKBIA, NLRC5, NLRP3, NOD1, NOD2, NOL7, NOS2, NOTCH1, NRP1, NT5E, NUBP1, NUP107, OAS1, OAS2, OAS3, OASL, OSM, PASD1, PAX5, PBK, PDCD1, PDCD1LG2, PDGFC, PDGFRB, PIK3CD, PIK3CG, PIN1, PLA2G1B, PLA2G6, PLAU, PLAUR, PMCH, PNMA1, POLR1G, POLR2A, POU2AF1, POU2F2, PPARG, PPBP, PPIA, PRAME, PRF1, PRG2, PRKCD, PRKCE, PRM1, PRPF38A, PSEN1, PSEN2, PSMB10, PSMB7, PSMB8, PSMB9, PSMD7, PTGDR2, PTGS2, PTPRC, PVR, PYCARD, RAG1, REL, RELA, RELB, REPS1, RIGI, RIPK2, ROPN1, RORA, RORC, RPS6, RRAD, RSAD2, RUNX1, RUNX3, S100A12, S100A7, S100A8, S100B, SAA1, SAMD9, SAMD9L, SAP130, SBNO2, SDHA, SELE, SELL, SELPLG, SEMG1, SERPINB2, SERPING1, SF3A3, SH2B2, SH2D1A, SH2D1B, SIGIRR, SIGLEC1, SLAMF1, SLAMF6, SLAMF7, SLC11A1, SMAD2, SMAD3, SMPD3, SOCS1, SPA17, SPACA3, SPANXB1, SPINK5, SPN, SPO11, SPP1, SSX1, SSX4, ST6GAL1, STAT1, STAT2, STAT3, STAT4, STAT5B, STAT6, SYCP1, SYK, SYT17, TAB1, TAL1, TANK, TAP1, TAP2, TAPBP, TBK1, TBP, TBX21, TCF7, TFE3, TFEB, TFRC, TGFB1, TGFB2, THBD, THBS1, THY1, TICAM1, TICAM2, TIGIT, TIRAP, TLK2, TLR1, TLR10, TLR2, TLR3, TLR4, TLR5, TLR6, TLR7, TLR8, TLR9, TMEFF2, TMUB2, TNF, TNFAIP3, TNFRSF10B, TNFRSF10C, TNFRSF11A, TNFRSF11B, TNFRSF12A, TNFRSF13B, TNFRSF13C, TNFRSF14, TNFRSF17, TNFRSF18, TNFRSF1A, TNFRSF1B, TNFRSF4, TNFRSF8, TNFRSF9, TNFSF10, TNFSF11, TNFSF12, TNFSF13, TNFSF13B, TNFSF14, TNFSF15, TNFSF18, TNFSF4, TNFSF8, TOLLIP, TP53, TPSAB1, TPTE, TRAF2, TRAF3, TRAF6, TREM1, TREM2, TRIM21, TRIM22, TRIM39, TTK, TUBB, TXK, TXNIP, TYK2, UBC, ULBP2, USP39, USP9Y, VCAM1, VEGFA, VEGFC, XCL2, XCR1, YTHDF2, ZAP70, ZC3H14, ZKSCAN5, ZNF143, ZNF205, ZNF346
Column: 41467_2023_43076_MOESM4_ESM.csv--geneid; 41467_2023_43076_MOESM5_ESM.xlsx-Sheet1-gene_symbol; 41467_2023_43076_MOESM5_ESM.xlsx-Sheet1-GeneName_nano
Caption: were inversely correlated with virus replication24 and we now present updated results on all **1**  Supplementary Data 1

Paper: PMC10786937
